Paper: PMC9703763
Source: Rummagene, which extracts columns of genes from supplementary tables. Genes are given as human symbols even where the study used another organism, and not in the table's order.

Column: 41232_2022_237_MOESM5_ESM.xlsx-COL_up_padj_0_05-gene_sym
Caption: and L-WRN-conditioned medium as standard organoids, which have numerous parts of the protrusion (Fig. **4**)  Additional file 5: Supplementary Table 4. RNA-seq expression data in human organoids. Sheet 1: List of genes and its expression ratio (COL/MG) after discarding genes of which RLE is 0 in all 6 samples. Sheet 2: Genes upregulated in COL sphere more than 2 folds change compared to MG organoids (cutoff criteria: padj<0.05)
Genes (755): SLC8B1, MYO5A, CLDN6, NTN4, SLC7A6, ARHGAP29, GFM1, PID1, GSAP, TRAFD1, SPINK1, USP31, WASHC2A, RASGRF2, CXCL1, ABTB3, PAQR3, FAM110B, SERPINB9, TEAD2, MAB21L4, DAB2, TNFRSF21, IL32, TMEM217, NETO2, KLHL5, SH2D1B, RDX, SMPDL3B, MAPK8IP1, TBCEL, SOCS2, LTBP1, AHR, MVD, PRRG1, C2CD4B, TLR4, LRRC8C, CPLANE1, ACTR1A, AVEN, ZMPSTE24, TNFAIP8, FGD6, STAT5A, INPP4B, BCAP29, PSTPIP2, BICC1, KRT7, DPY19L1, SELENOM, PANX1, PGM2L1, NFKB1, SEMA3C, ABHD2, WNT4, H4C8, ANXA3, ITGA2, IDI1, DENND5B, CYFIP2, DOCK5, VPS18, ACLY, RHOBTB2, FILIP1L, ANXA8L1, INA, CDYL2, NCOA7, OCIAD2, RIPK4, C2CD4A, EDIL3, WDR7, TNC, MFGE8, ZMAT3, IYD, MECOM, DRAM1, AGPS, ADGRA3, NKIRAS1, HSPB1, EPHB1, S100A4, NFKB2, ECM1, HMGCR, NPTX2, SORT1, MSANTD3, PPP2R1B, HMGCS1, VGLL3, OLFML3, ATP2C1, TSNAXIP1, PIGG, MFAP3L, GNB5, SERPINB8, SLC2A6, RIPOR1, SH3PXD2B, SPX, NDRG4, NPY1R, CDKN2A, LAMA3, GSTM4, TDRKH, TNFRSF9, ALDOB, LIG4, HHAT, HGD, SNX19, ECEL1, ZMIZ2, CTNNB1, PACS1, PMEPA1, SERPINB5, GLMP, PDE4D, CR2, NLRC5, TIAM2, CSRNP2, GNAI1, TGFBR2, PODXL, TMEM86A, CLDN1, TMEM154, ATP10D, PKD2, ADGRF1, TUBB6, PHTF1, SKIL, EDN2, SPINK4, MYOF, PI3, IL18, ACTA2, FYN, NXN, ADAMTS9, L1CAM, PCSK9, PEA15, ANKRD33B, CXCL8, CD55, COL6A1, DSC2, SAMD9, BLTP3B, XPR1, ABAT, RTL8B, ZNF610, AFAP1, TAGLN, KLF7, PPP3CA, CCND1, TFPI, MFAP3, LMCD1, GULP1, SLC9B2, FECH, TECPR2, LAMC1, DYNLT3, MIMS2, VPS8, SORBS2, CTHRC1, ARSB, CTTNBP2, MYO16, C4BPB, RUNX1, GLI2, COL4A1, ITGB6, TMEM64, PBXIP1, ABCF2, NDP, RRM2B, MACC1, WNT7A, SLC38A7, BICD1, ABLIM3, ELOVL5, ACVR1, PCDHGB1, MAMDC2, GPRC5A, SLC39A6, FAS, PLEKHO1, HAPLN3, ARVCF, CLASP2, PXDC1, NCOA5, EFR3A, CDC50A, PADI1, SLC49A4, CDKN2B, CAVIN3, TNFAIP1, BANK1, TMEM132A, FER1L6, CAVIN1, FSTL3, RGL1, TRAM1, USP9Y, ZDHHC21, NUAK1, GPR155, RNFT1, TGFA, ERICH5, PKIA, NMUR2, EPHA4, MXRA8, RIPK2, RIGI, CRTAC1, PHLDB2, C5orf46, AGMO, GLIPR1, UGT2B15, STEAP3, DSC3, PCDH7, PLA2R1, UBASH3B, PRKACB, TMTC3, CCL7, STXBP4, FADS2, TUBA1A, TGFB1I1, NCEH1, EXOC2, CCND2, IDE, H2BC21, MB21D2, MFSD12, PCDHGA6, ACAT2, KLHL2, ANXA1, MYL9, CROT, FGF2, ABTB2, HSPH1, SULT1B1, ADAM9, IFIT3, KRT17, SVIL, HYAL3, CHORDC1, ATP2B4, FBXO2, NCOA3, RBMS1, MEGF9, FN1, SLAIN1, OSMR, BAMBI, PIGN, TNFSF15, EXTL3, GM2A, IL23A, PARP14, CARD11, SLC35G2, MMD, CHST2, APOE, CXCL14, MAP7D2, PIK3CD, ADGRG6, RBM11, CFTR, SYNRG, AKAP12, ABCC10, MCC, ANXA6, ARHGEF28, IGFL2, TSPAN2, DNAJC10, DCBLD2, SLC12A4, MMP7, MTUS1, MYEOV, MSN, HSPB8, SYNM, ANXA8, STEAP1, TRIM22, KCNE3, ATP6V0A2, TNIP1, KRT6A, SDC4, IQCJ-SCHIP1, PON2, IGF2R, RBM24, HEATR1, MDFI, CEMIP, NPC1, TGFB2, SLC39A13, SUSD1, PLXNA1, SEMA3A, STK38L, ASB9, TNFRSF4, GLS, ACKR4, PCDHB14, HS3ST2, TP53I3, ACTN1, ADAMTSL4, RIC8B, RFX5, SQLE, C1orf116, OAS3, ACTBL2, ATP13A1, FRMD8, GABARAPL1, CNN3, SELENOI, RELL2, UBTD1, LIPG, GPR176, MSMO1, CAP2, FSD1L, HSPA4L, SPOCK2, PCDHGC3, TNFAIP3, PLLP, XXYLT1, EOGT, L3MBTL3, AP1S3, CELF2, MTOR, KIF26B, RPP40, ALS2, SLC9A7, TTYH3, NBEAL2, DBN1, NATD1, PLK2, MTMR2, FRAS1, ITGAV, SLC39A8, MED21, EPHB6, LCA5, ANKRD29, ZNF225, WFS1, IFI6, ITGB8, SERPINB2, VGLL1, DAPK1, TP53INP1, GPC1, CMTM3, SLC12A2, ANK1, TTL, EEF2KMT, PJA1, TSPAN14, SOX4, FOXL1, IL6ST, DKK3, CXCL6, SLC4A7, P3H1, CUZD1, NFASC, ZNF532, SLC35F6, PLA2G4C, MTCL1, CCDC69, SCRN1, UGGT1, TEX261, SEMG1, LIF, ANO1, F3, SLC38A9, LSS, DOCK9, SCD, MAP4K4, CREM, FAM167A, SLC7A7, CEACAM6, WWC2, ANOS1, KRT80, LIX1L, KIAA1549, MYH9, FLNC, HEATR5A, ZNF860, A4GALT, CCDC9B, MAP7D1, PLA2G7, MMP10, QPRT, GALNT10, STK10, TSPAN17, TANGO6, P3H2, SLC22A3, SLC4A8, PIEZO1, FBP1, CXCL2, LUM, ATP11A, NEXN, FASN, GAS7, H1-6, IFFO2, SIN3B, RAB32, SERPINB7, ASCC3, DHCR24, PDE5A, SLC38A4, INPP4A, THBS1, NOL6, DHCR7, EPHA2, B3GLCT, LAYN, GJB6, DSE, CHIC1, WNT10A, NXPE3, TEX48, GALNT4, RBBP9, MDM2, CHST15, NCKAP5L, COL16A1, MLKL, ALDH4A1, TPM1, PLCXD2, ADGRG1, LPXN, RAI2, AGPAT4, NCDN, UBR1, MYD88, PIP4K2A, EIF5A2, TM2D2, KRT6B, PLS3, WDCP, LYN, FSTL1, LAMB1, RHCG, GSDME, ZFAND4, PDGFB, NOMO2, HSD3B7, SAA1, FAM13B, ZBTB20, TM7SF2, WDR91, TMX3, NEDD9, DCDC2, TNFRSF10B, CDIN1, VCL, FLRT3, CD24, DCUN1D3, CLCN5, CYB5R1, ANKRD1, MICALL1, SPTBN1, ETS1, CEP170, ALDH1A1, C4BPA, DOCK4, HSPA8, MMP1, GPRASP3, CCN2, CXCL3, EDA2R, MAP1B, TTPAL, TYMP, GPM6B, LZTS3, MYO1B, USB1, SNPH, DUSP4, MOSPD2, IL1A, ALDH1A3, HSPG2, VNN1, FAM222A, CPEB4, CADM4, SLC38A12, PTAFR, PVR, PLCL2, RCAN2, SERPINA5, ZNF641, ABCC5, IRAK3, PCDHGB5, PACC1, BHLHE40, SLC22A2, ENTPD3, OSBPL3, PLEKHG1, FBXL2, SLC35F3, LAMA4, TNFRSF11B, MSANTD4, CTSE, RAET1L, MYO5C, GASK1B, KITLG, HGSNAT, LAMC2, CLCN4, FDFT1, CLASP1, SLC4A2, PDLIM7, SEMA5A, SETD7, DISP1, ZBTB38, PDE4B, RNF144B, OSBPL10, RASAL2, WASHC5, HPS5, IFNGR1, ENTPD7, CDR2L, HERC6, NPTX1, RELB, DKK1, RPS6KC1, TLR6, AXIN2, POMK, KRT6C, ACSL1, BPGM, GALNT6, SERPINE1, CARD10, CX3CL1, LIPA, VIM, NHS, TBC1D9, FAABTP, MXRA5, IL17C, PNPLA3, ACY3, CCL2, BMAL2, FERMT2, PPM1H, S100A3, RBP1, MSX2, NF2, TMCC1, QKI, KIZ, C1orf53, GPR137B, DYRK1B, BIRC3, MMP24, EDN1, IRAK2, IKBKE, SCEL, CCN1, RHOBTB3, TRIM29, SLC6A14, PTGS2, AMMECR1, ATP6V1A, OAS1, H2BC11, NPPB, BMP1, HOMER3, AMIGO2, DSG3, CDK5, DST, DNAJB5, ATR, ZNF365, KLHL18, IRGQ, FAM3C, ANKRD52, CLSTN3, HDAC9, AFAP1L2, ICAM2, LBH, ELK3, DAG1, PIK3R3, MAN2B2, ZDHHC2, PLAU, CDK6, ACSL4, GCOM1, FOXE1, LRP12, PLBD2, VAMP7, GPR87, CFLAR, TACSTD2, ZYX, ELOVL4, ITGBL1, SNCA, RND1, UNC13D, CALD1, RASSF4, TNFAIP2, SAMD4A, KIF3C, RHBDF2, FAM171B, TNFRSF10C, SC5D, ZSCAN31, CYP2C18, ELMO2, SCYL2, TRIM16, ETNK2, RDH11, ITGB1, SEMA7A, IL1B, GJB4, JAG1, ANXA10, RCBTB2, CD59, CACHD1, FRMD6, POFUT1, SLC5A6, ACP2, IGFBP3
